Source: Rummagene, which extracts columns of genes from supplementary tables. Genes are given as human symbols even where the study used another organism, and not in the table's order.

Genes (19): FADS2, CXCL2, GPX2, VDR, PRKAA2, NR5A2, IL1B, CA9, FADS1, LCN2, CHAC1, SLC3A2, CDKN1A, VEGFA, HMOX1, AURKA, ADIPOQ, FABP4, ACSF2
Column: DataSheet3.xlsx-Sheet1-Gene
Caption: Click here for additional data file

Genes (7): TRAIP, CNN1, SLC25A32, GNL3, BRCA1, CIT, NOP2
Column: DataSheet4.xlsx-logfc_cupro-Gene
Caption: Click here for additional data file

Paper: PMC9682006
